Paper: PMC5585977
Gene lists read by software from the paper's tables and supplementary files (Rummagene). Names were converted to human gene symbols, whatever the organism studied; row order is not kept.

Column: 13059_2017_1301_MOESM5_ESM.xlsx-Conserved_sites-Unnamed_4
Caption: sequencing (mmPCRseq) [48], allowing accurate measurements of editing of up to 11,103 sites in **5**  Dataset S3 mmPCR-seq data (related to Fig. 6). (XLSX 1061 kb)
Genes (31): ADARB1, APOB, AZIN1, BLCAP, C1QL1, CACNA1D, CADPS, COG3, COPA, CYFIP2, DACT3, FLNA, FLNB, GABRA3, GRIA2, GRIA3, GRIA4, GRIK1, GRIK2, GRM4, HTR2C, IGFBP7, KCNA1, NOVA1, PCMT1, PUM2, SLC9A6, SON, TMEM63B, TSHZ2, UNC80
